Paper: PMC12736843
Source: Rummagene, which extracts columns of genes from supplementary tables. Genes are given as human symbols even where the study used another organism, and not in the table's order.

Column: pharmaceutics-17-01616.nxml-Table_3-Formula_Code
Genes (10): F9, F5, F3, F11, F2, F10, F7, F12, ATP5PF, F8
